Gene lists read by software from the paper's tables and supplementary files (Rummagene). Names were converted to human gene symbols, whatever the organism studied; row order is not kept.

Genes (195): ABHD15, ABHD17B, ACACB, ACER3, MCAT, SELENOM, ABCD4, HSD11B2, HSD3B7, SMPD4, ACAT2, ACOX1, ACOXL, SESN1, SELENOF, ABHD14A, LONP1, PLAAT3, ETFA, BHMT2, HSD3B1, PEX5, SELENOI, PEX2, CERS4, TYSND1, SMPDL3A, LPCAT1, BDH1, CPT1B, ABHD11, SELENOH, DECR2, ABHD6, PLA2R1, EHHADH, PLA2G15, CERKL, SMPDL3B, AMACR, CERS6, HSD17B8, ABHD8, ACAT1, PLA2G4A, SPTLC2, CPT2, LPCAT3, BDH2, MLYCD, SELENOP, CERS2, LPGAT1, SMPD3, PLA1A, LONRF1, PLA2G2A, CNR1, HSD17B3, ECH1, ACOX3, SELENOK, ACACA, HSD17B14, AUH, GCDH, DEGS1, HSD17B1, SLC25A17, ABHD17A, DECR1, ASAH1, HSD17B7, ETFBKMT, CPT1C, AKT2, CHPT1, ACER2, PLAA, ABCD1, HSD17B2, ABHD16A, SPTSSB, HADHB, HADHA, SELENOT, ABHD5, SELENOS, CERK, HSDL2, PLA2G2D, AKT1, PLA2G7, ASAH2, ABHD13, SELENOW, SELENBP1, ABHD12, PTDSS1, ECI2, ETFB, HSD17B12, DEGS2, ACADM, PLA2G5, IRS1, PLA2G12B, LONP2, ACAD10, ABCD2, PTDSS2, ALDH1L2, SGMS2, ACER1, ACOT8, IRS2, LPCAT4, ECI1, ASAH2B, PLA2G4C, PPARG, ACADVL, LPCAT2, PEX7, MFSD2A, ACAA2, ABHD17C, LEP, ABCD3, FABP1, PLIN5, ABHD1, BHMT, SPTSSA, AKT3, SCP2, TWIST1, PPARA, CRAT, LEPR, SELENOO, ABHD14B, SMPD1, ACOX2, PPARGC1B, SELENON, ACADL, ACAA1, ABHD18, ACADS, ECHDC3, CNR2, PLA2G4B, ABHD3, ABCB11, HSDL1, SESN2, SESN3, ALDH1L1, SPTLC1, PPARGC1A, CROT, PLA2G4F, ABHD2, ABHD4, CERS1, PLA2G10, HSD17B4, PLA2G6, ECHS1, SDHD, PLA2G1B, HSD11B1L, SLC27A2, PLA2G2C, SMPD2, PEMT, ABHD10, ACAD11, ECHDC2, PLA2G12A, HSD17B10, ECHDC1, CERS3, SGMS1, CERS5, AKTIP, ETFDH, CPT1A, IVD, PLA2G4E, SPTLC3, PPARD, HADH, ABHD12B
Column: media-4.xlsx-Human_and_Zebrafish_RNAseq-Human_Ensembl_id; media-4.xlsx-Human_and_Zebrafish_RNAseq-Human_Gene_Name
Caption: Supplemental Data File 4: Collated Transcriptomic Analysis of Metabolic Pathways in Human and Zebrafish ABC-driven HCC

Paper: PMC10614757
